Paper: PMC4536197
Gene lists read by software from the paper's tables and supplementary files (Rummagene). Names were converted to human gene symbols, whatever the organism studied; row order is not kept.

Column: pone.0135184.s010.xlsx-Feuil1-Human_Homo_sapiens
Caption: position for fshr and lhcgr in a basal sarcopterygian, the coelacanth (on scaffold JH127072) (**S3 Table**)  Database references for flanking genes of fshr and lhcgr genomic regions.(XLSX)  Click here for additional data file
Genes (82): GREM2 PRKN STON1 CHAC2 PROP1 TTL NANP FSHR SOCS5 CALML3 AGPAT4 GPR75 PIGF NLRC4 PPP1R21 KCNK1 MAP3K4 TBXT PPM1B DYNC2LI1 MERTK TTC7A PSME4 PRKCE RHOQ KCNK12 POLR1B OXER1 KMO SIX3 QKI EPAS1 STPG4 PREPL TMEM87B RGS7 THBS2 THADA LHCGR CDC42EP3 TBCC MSH6 MCFD2 EPCAM UBR2 CAMKMT LRPPRC C6orf118 FBXO11 NRXN1 SFT2D1 SLC3A1 RMDN2 EML4 MUC4 MTA3 WDR27 FH SIX2 SRBD1 PRR18 KCNG3 FBLN7 MSH2 ZFP36L2 HAAO PRPH2 PLEKHH2 ZC3H6 ABCG8 ABCG5 STON1-GTF2A1L CRIPT CHRM3 PDE10A OPN3 FMN2 ERLEC1 FOXN2 PKDCC CYP1B1 SLC35F3
